Paper: PMC6120547
Source: Rummagene, which extracts columns of genes from supplementary tables. Genes are given as human symbols even where the study used another organism, and not in the table's order.

Column: PATH-246-67-s006.docx-0-Gene; PATH-246-67-s001.docx-0-Gene; PATH-246-67-s003.docx-0-Gene
Caption: manufacturer's instructions. Analysed genes and corresponding panels are listed in the supplementary material, Tables **[Link]**  Table S1. NGS results from the EML4–ALK‐translocated cell line H2888  Click here for additional data file
Genes (14): PTEN, CTNNB1, MET, BRAF, MAP2K1, KRAS, ERBB2, AKT1, NRAS, PIK3CA, ALK, EGFR, DDR2, TP53
